Source: Rummagene, which extracts columns of genes from supplementary tables. Genes are given as human symbols even where the study used another organism, and not in the table's order.

Genes (27): GALNT11, TBX1, NOTCH1, JAG1, AXIN2, GATA5, NOTCH2, GATA4, FOXH1, TBX5, GATA6, BRAF, NKX2-5, ZIC3, MAML1, PTPN11, MAP2K2, NRAS, HHEX, CBL, PPP1CB, KRAS, GLI1, TBX20, HRAS, MAP2K1, DLL4
Column: wjps-2020-000196.pdf-4-Unnamed_0

Paper: PMC9648586
